Paper: PMC10662883
Gene lists read by software from the paper's tables and supplementary files (Rummagene). Names were converted to human gene symbols, whatever the organism studied; row order is not kept.

Column: medi-102-e34295.nxml--Gene
Caption: targetscan to search for relevant miRNAs, improving the understanding of gene expression regulation (Table **1**)  A summary of miRNAs that regulate hub genesCD247LCKCD3DITKCD3E
Genes (5): ITK, CD3E, CD247, CD3D, LCK
